Gene lists read by software from the paper's tables and supplementary files (Rummagene). Names were converted to human gene symbols, whatever the organism studied; row order is not kept.

Genes (13): CD9, COL1A1, EGFR, FN1, ITGA2, ITGA3, ITGA5, ITGAV, ITGB1, ITGB3, ITGB4, ITGB5, ITGB8
Column: 12918_2015_Article_186.nxml--Gene_name
Caption: for the identified drug targets could be found using IPA as represented in Table **3**  Known drug targets and drugs for the candidate protein in sperm-egg protein interaction NetworkFN1EGFRITGAVITGB3COL1A1ITGB5

Genes (6): COL1A1, EGFR, FN1, ITGAV, ITGB3, ITGB5
Column: 12918_2015_Article_186.nxml--Protein_name

Paper: PMC4506605
